Paper: PMC5557957
Source: Rummagene, which extracts columns of genes from supplementary tables. Genes are given as human symbols even where the study used another organism, and not in the table's order.

Column: 41598_2017_8419_MOESM1_ESM.xlsx-Forces-Gene; 41598_2017_Article_8419.nxml--Human_protein_name
Caption: list of all the mutations for this study is provided in Supplementary Materials Table **S1**  Table 1S
Genes (10): KIF11, KIF18A, KIF1A, KIF21A, KIF22, KIF27, KIF2C, KIF5A, KIF5C, KIF9
